Paper: PMC8465839
Gene lists read by software from the paper's tables and supplementary files (Rummagene). Names were converted to human gene symbols, whatever the organism studied; row order is not kept.

Column: antioxidants-10-01495.nxml--SNP
Genes (7): CARD8, CAT, GPX1, IL1B, NLRP3, SOD2, TNF
